Gene lists read by software from the paper's tables and supplementary files (Rummagene). Names were converted to human gene symbols, whatever the organism studied; row order is not kept.

Genes (425): PRPF8 RAB32 COL12A1 STAG2 SAMM50 PLXNA1 TXN CCDC174 RBBP7 SEC31A SRRT PPP1R9B RBMS2 CDH2 MFSD1 ANXA11 EXOSC2 POU2F1 ABCE1 TMBIM1 CSTF3 PCNA PSMA5 HLA-C RPSA TAP2 MAPRE1 SNW1 WDFY1 PRCC RPL11 NUP58 PICALM STRAP MYEF2 SCRIB CSTF2T YTHDF3 KHSRP EIF4A3 IPO7 NRAS PSMC6 APLP2 SRSF9 THOC3 BAP1 RSL1D1 ALKBH5 NSD3 HNRNPH3 RPS27 PPP2R1A MAD1L1 XRN2 CDCA3 TSR2 MYH14 UBA1 FOXJ3 SRRM1 BAIAP2 NUCKS1 PRMT1 RPRD1B TFCP2 USP19 PLAU ACBD3 STIP1 SYPL1 ATP1A1 CNN3 SAFB2 HTATSF1 EIF3E SF3A1 RBM15 TYW1 NT5C2 SARNP TGFB2 TRNAU1AP C9orf40 RAB6A DDX42 SREK1 PPIL3 CKAP2 SPAG7 SDC4 TOMM34 RINT1 PIP5K1A PEX14 SMC3 RAD1 TCEA1 TIPRL GLE1 GINS4 BRD4 SLC29A1 PSMB7 SRI PPA1 CD83 QSOX1 EMB XPO1 SLC9A7 MPHOSPH8 NOTCH1 EIF3L TIAL1 RRM2 CEP85 ATP2A2 NOTCH2 CST3 MED14 TFRC SMC1B SCYL2 PSMD4 ZDHHC13 SF3B1 BRD2 CDC40 PSMA6 NASP HNRNPC RPAP3 CELF1 C9orf78 USP5 RNASEH2B TCERG1 SIN3A ASRGL1 UBQLN4 MATR3 NLE1 ARFGAP1 ATP1B1 PKMYT1 RAB7A LOXL2 TRIM32 GPHRB RPL10A RAP1A FAM168A STT3A CEBPZ YES1 C12orf43 SGTA STAT1 PWP1 FNDC3B ACP1 SUPT6H RBM7 UBQLN1 DAGLB CYB561A3 LSM14B PSME3IP1 CDS2 SMC1A YTHDF1 RRBP1 RHOT1 BSG YTHDF2 FAM234A BTF3L4 WBP11 ERLIN1 MEPCE CBX1 QRICH1 NELFCD SF3A3 SNRNP70 SMAP1 RNPS1 UBAP2L UBQLN2 GABPA FYCO1 ASMTL ESF1 TPD52 DBN1 SLC30A5 LAMC1 RPL9 SPECC1 DNAJB1 AFDN PEX3 PTK7 RELA RARS2 FAT1 SNRNP200 RPS12 CAPRIN1 ICAM1 DDX46 PSMF1 PSPC1 NDUFAF3 PHKB WBP2 SUGT1 PUM2 NRSN2 UBP1 TOM1L1 ABCD3 PTPRF RBM10 RPA2 BICD2 TYMS ANO6 THBS1 LDLR PRPF31 GCA CC2D1B HEATR3 CCAR1 PES1 UBFD1 LPIN1 CLINT1 ST13 SRP72 NSMCE3 SUMO1 RTF1 PSMC3 PTK2 HMGA1 TEAD1 ACTA2 CHMP2A UTP20 ASH2L ING3 AMFR ZPR1 AGFG1 PAK1 YWHAQ CNOT12 MSI2 SMARCD2 MAP4 SLC12A4 KPNB1 SDC1 UBE2Q1 APP PSMD11 PLS3 PTBP1 NOLC1 UPF1 TPD52L2 OSMR HSPBP1 ACTB SPPL3 SRSF11 AHCYL1 GOLGA1 YAP1 ACTN4 DUS3L PRKCI CDCA2 WWP2 HNRNPK PAICS PIH1D1 AGTRAP UCHL5 SIPA1L3 PRPF40A NSFL1C DAG1 SH3KBP1 TXNDC9 XAB2 PQBP1 MB21D2 GLT8D1 CDK12 AP2S1 DAZAP1 PLS1 PLP2 KHDRBS1 DNAJC8 TOLLIP YLPM1 CCNK VAMP7 DDX39B NECAP2 CSDE1 CHMP1A NOL11 MSI1 WDR5 CPSF7 SYMPK CD63 SMNDC1 CTNNBL1 CACNA2D1 MMADHC CDC23 SRSF1 NCR3LG1 RBBP5 HNRNPUL1 XRCC6 EIF2A CREG1 IL1RAP QKI XRCC5 TNPO3 LAMTOR5 HNRNPDL TMEM263 FLVCR1 RPL7L1 RPS15A SLU7 SQLE U2AF2 TXLNA RANBP3 NFYA PPP6R3 ITM2C SF3A2 CIP2A ACSL4 TEX264 LIMCH1 RBM12 LGALS1 AARS1 ARFGAP2 DNAJC3 PPM1A PPP1R8 FNDC3A RAB11FIP5 RAB4B STRBP EIF1 SERPINE1 STT3B LRP11 FKBP3 RSL24D1 PTBP3 RBM39 EIF3F LZIC ZNF185 TTC27 SENP3 HMGCR TAOK1 RAD23B ZFR ACIN1 SCAF4 USP4 YWHAE BOLA2 SNRPA CDKN2AIP LMF2 WDR33 NUDT19 AATF RNH1 SUMO3 DFFA FUBP3 DNAJC7 OTUB1 CTR9 SLC16A1 GTPBP10 PPP4R3A TMEM185B NFKBIB FBXO5 RPN1 IMMT HCFC1 RBFOX2 GPALPP1 NCOA5 PGAP4 MYO1C MRPS30 PSMB5 CC2D1A FUBP1 HUS1 HSPA14 TBC1D4
Column: pnas.2319091121.sd01.xlsx-Sig_Genes_WT_HBSS_vs_WT_basal-Gene_Symbol

Genes (701): B4GALT1 NCOA3 PLS1 DCPS SQLE SPPL3 C9orf78 RBM4 PSMD12 LSM14A CDC23 SLC25A44 ANKHD1 BTF3 ROCK2 GPHRB SNRPB2 PSMC5 MICU2 MCAM YWHAE PSMC2 ANO6 CDCA2 FNDC3B APLP2 XPO5 RPL7L1 TM9SF3 TANGO6 XPO1 PAPOLA RAB1B PTPN1 CSE1L EPS15 TP53BP1 PSMD2 EXOSC2 CSTF2T RPLP0 SLC7A5 CENPF MICU1 AMFR CAMSAP1 MAPRE1 TEAD1 GRN NCAPH ATG9A PSMA5 COX5B TAP2 CLTB PAICS HNRNPH3 BAIAP2 FAR1 LOXL2 AP2A1 ADAM10 NFIC FOXJ3 PICALM SF3A3 LRATD2 SQSTM1 RPS12 HSPBP1 PKMYT1 ASAH1 RAD1 CCNK DAGLB ERLIN2 RPSA RBM7 PUM2 COL18A1 PSMD4 HLA-C DNAJB1 BRD2 AP2M1 THOC3 GPR107 BTF3L4 PABPN1 SYMPK WNT5B ALKBH5 FAT1 DNMBP YWHAZ DDX42 UBAP2L JMJD1C ZNF318 AFG3L2 CDK4 MRPL19 SF3A1 PHLDB1 CELF1 SPECC1L LNPEP APPL1 BAP1 NSMCE3 STAT3 GANAB RABGAP1 TBCE RPN1 CIP2A BOD1L1 PARK7 SPECC1 CLTA SNX3 PRKCI BOLA2 AARS1 AP1B1 TNIP1 GLT8D1 SNX1 C5orf15 MSI1 RALY CLINT1 VWA8 EIF3E RPAP3 SEPTIN11 TAF1B PTPRG PGAM5 NUP153 ZNF326 MYO1C EMB TNPO1 XRCC5 TAB1 SMNDC1 PODXL EIF3J MRPL50 SNX2 CPSF3 AGPS MAD1L1 APP SLC12A2 AMPD2 RPA2 PPP3R1 CRKL HNRNPC ACTB SLC9A7 PNISR STRBP HNRNPA2B1 PSMD11 SLC1A5 PPP2R1A GALNT1 DNAJC2 SLC30A5 CKAP4 SLC3A2 NFYA CDC34 ABCD3 CST3 TSR2 CEBPZ NRAS HUS1 PCBP1 SAMM50 NFYC TYW1 LRCH1 DDX39A EMC7 MVB12A FNDC3A SARNP CCDC47 ASH2L ATRN METAP2 SPTBN1 PPP6C RANBP6 ASPH MFSD1 EPB41L2 ALDH3A2 STIP1 CCDC174 ACTA2 NHERF2 DFFA MED14 ST13 PPP1R18 SRSF7 UTRN NRF1 MERTK RABEP1 PPP4R3A CALCOCO2 YIPF3 PTGES2 MSI2 CPT1A NOTCH1 ITSN2 STRAP ATP5F1A PRRC2A SMARCC2 TXNDC9 SKA3 PSPC1 SCYL2 NUP42 ELAVL1 MEAK7 PPP1R9B CC2D1A RUFY1 AHNAK TES CDC42BPB HMGA1 PABPC4 HNRNPK HLA-A KHDRBS1 HNRNPL CREG1 SPTBN2 SERPINB6 PSMA3 ERLIN1 NUP98 CERS5 HDGFL2 SF3A2 PSMA4 NCOA4 CDKN2AIP ZDHHC5 SH3GLB1 XRCC6 SUPT5H OXR1 UBE2C PRCC WDR33 FIP1L1 WARS1 CALM1 LYSMD2 TEX264 SIPA1L3 QSER1 YWHAQ UBP1 PPP2R2A RPRD1B TXLNA RRM2B AUP1 ABL2 EIF3L MACF1 EFTUD2 TFCP2 NIBAN1 SMARCE1 RANBP2 ARHGEF7 G6PD POC1A SYPL1 LGALS1 PRDX5 CASP4 BUB3 FBXO5 HSDL1 DNAJB4 WDFY1 SERPINE1 SNX17 GOLM1 HMGB1 CRIM1 RPS27 LAMC1 ACBD3 AVL9 GPKOW WASHC3 SLC7A1 NCR3LG1 XAB2 RBM8A XRN2 PFDN4 ASMTL SRP72 TCERG1 PPP2R5D ARFIP1 AASDHPPT ARHGAP12 CAPN1 PXN ITM2C CLTC YTHDF1 NFXL1 AGFG1 NUCKS1 FLNC GNL1 IKBIP CAPN2 RBM25 TYMS TOM1L1 PANX1 CHDH PTK2 RBFOX2 SMARCA1 CTSB AKT1S1 SNW1 KIF11 SDC4 AHCYL1 RBMS2 LIMA1 ILF3 JUN EMC3 AK6 PEX14 POLD1 C9orf40 CD63 CAP1 ANKRD54 STT3B PPID TFAM IMPDH2 DNAJC3 TICAM2 RAB32 MAGT1 TPD52L2 CDC40 PCBP2 EIF2A RHOT1 PTPRA ARFGAP2 CDH2 TRIM11 GLG1 ATG16L1 ZDHHC13 TBC1D4 SCCPDH PPA1 SCML2 NT5E APBB1 EPHB2 RAD50 IPO5 EPS8L2 CCDC85C ETFDH AKAP8 ACSL1 MAN1A2 GNAS PTK7 IL1RAP PLS3 CCT2 CYP24A1 CSDE1 EIF3D LSM14B NIBAN2 CDK12 SLC4A1AP CPSF7 BYSL PTBP3 DYSF SLC30A9 TMEM263 DLAT USP5 RRM2 UBQLN2 FHL1 ACTL6A UBA1 BICD2 TGFB2 SLC29A1 EFNB1 SEC61A1 RAB6A DDX39B RPL10A TJP2 PES1 IDI1 AP2S1 EIF4G2 PABPC1 EFR3A PTPRF SLC35B2 TAOK1 ATP5ME CHMP2A ACP1 RBBP5 PSMA7 LSM7 HSPA14 HMGCR RAE1 CYB561A3 SIN3A RAD54L SC5D POLG SHB UCHL5 IPO4 VCPIP1 RBM12 RAB2A LLGL1 PSMA6 GOLGA5 CWC15 PCM1 TCEA1 EIF3G ATP1A1 NEO1 RAD23B FARP1 SRRT BLTP2 WASF2 COL12A1 PTAR1 PDLIM3 SMU1 LRRC8A VEZT BRD4 PSMD8 DNM1 APEH DBN1 RRBP1 SLU7 YTHDF3 SLC12A4 NUP58 ATP1B1 SNRNP200 NASP SEPTIN9 ZFR CEP85 CEP43 CYB5R1 IRF3 TTC1 SGTA SLC19A1 YBX3 SNRNP70 RHOT2 CSTF1 CTNNBL1 CEP192 TXNRD1 SLC38A1 AQR GUSB EIF3I YWHAG POTEE NBAS MYH14 PTPRJ DUS3L PQBP1 DPH6 ILF2 COPA SNX14 HNRNPUL1 TMEM135 WWP2 PWP1 NRBP1 PRPF31 MED17 ACSL4 ZNF185 GOPC XRCC4 EXOSC6 MARCKS BIN1 AKR1B1 NDUFV1 SF3B1 CDS2 EXOC4 GSTK1 TNPO3 CNTNAP1 PIP5K1A RINT1 LRRC8E SLC2A1 AFDN LIMCH1 SPG7 KHSRP CAD ITM2B SCRIB GCDH EXOC2 OSMR ATP1B3 GOLIM4 USP14 TOMM34 TXNDC5 EIF3A CDCP1 CARS1 SMARCD1 ANXA7 GJC1 KPNB1 ERBIN LSR RAB20 POLR2G PFDN2 HSD17B11 DBT COXFA4 PLXNA1 PRPF40A RBM10 PLCG1 YES1 CTNND1 PPIE CYLD MET EIF3F KLC1 DAG1 CD83 PTBP1 SEC31A QSOX1 ESS2 POU2F1 INO80E WWC1 UBFD1 PSMD7 TRAM2 IGF2BP2 NUP214 MRPS30 CENATAC CHRAC1 SENP3 FUBP3 ABCC5 PLAU RPL11 PPL MTREX AKAP12 RIPK1 SYAP1 TACO1 RBM15 NT5C2 HCFC1 MED29 ARHGEF10 NDUFAF1 ORAI1 CAPNS1 TTC27 SRI ITGA2 HS1BP3 USO1 NSD3 LZIC SLC39A6 USP4 GPHN RNH1 NELFCD KHDC4 PRMT1 SMG5 NUFIP2 SET ACTN1 UBQLN1 LDHA SELENON GNA11 NOTCH2 NDUFAF3 YLPM1 AATF NACA LPIN1 NUCLEOLIN FUBP1 GLE1 ECSIT ADAM9 CDCA3 ENPP4 GABPA PIK3C3 EIF4H TMEM40 HADHB HNRNPDL CAAP1 PSMC6 FAM234A RIPOR1 SNTB2 PSME1 TRIM32 TMEM230 JAK1 ACTN4 NHLRC2 HNRNPAB TUBGCP2 NRSN2 MATR3 WBP11 CDC123 YAP1 SH3KBP1 RNPS1 NHERF1 PLP2 PIK3C2A RND3 RAB1A MYEF2 GNB2 PSMD1 SREK1 AGTRAP SPTLC1 YWHAB
Column: pnas.2319091121.sd01.xlsx-Sig_Genes_WT_HBSS_vs_WT_basal-Gene_Symbol_1

Genes (63): MPHOSPH8 TAOK1 MYO1C ACTB SPPL3 RPL11 PLP2 FLVCR1 SLC30A5 AP2S1 PTPRF QSOX1 DAG1 WWP2 RAB11FIP5 RAB6A PPP1R9B YES1 WDFY1 LOXL2 ANO6 HMGA1 ACSL4 PRKCI TMBIM1 ZDHHC13 AMFR DUS3L SYPL1 RAP1A SQLE TGFB2 PLAU ATP1A1 LPIN1 SLC12A4 PIP5K1A CDS2 IL1RAP DAGLB PLXNA1 LDLR SLC29A1 SLC9A7 CST3 OSMR PTK7 CYB561A3 THBS1 NUCKS1 CNOT12 ABCE1 PEX14 TFRC ATP2A2 HMGCR ERLIN1 ATP1B1 TAP2 ACTN4 SLC16A1 CACNA2D1 TRIM32
Column: pnas.2319091121.sd01.xlsx-molfun_down_lm-Genes

Genes (571): USP8 LRRFIP1 FMNL1 CLASP1 FOSL1 CLIP1 RPS18 CTNNBL1 MAPK14 PPP1CB MZT2A TRNT1 SUGP1 ZCCHC8 SYNJ2BP VPS52 LAMC1 GRSF1 TFAM C11orf68 TMED4 RBM12 NAP1L4 DYNLRB1 RAD23B ETFB TIAL1 GLUD1 EIF4B DFFA PSMA5 AMPD2 MAPRE1 ZC3H11A GLDC SMARCD2 HSPA14 CASP4 CLTC PDIA4 ECE1 LASP1 HNRNPUL1 VTN PCNP PTBP3 MGME1 SNX3 DCPS GSTK1 RNASEH2B GPRC5A C1orf198 NASP BTF3 MYH14 ANKRD54 SFXN1 SYAP1 DNMBP HTATSF1 PSMD1 CRAT BICD2 SRRT OAT PEX19 TOLLIP PPID PFKFB2 MSI2 PPL CXorf38 TFCP2 CD109 CHRAC1 PRCC YTHDF3 ME3 TCEAL4 ICAM1 ABCD3 PLRG1 TXLNA ILF2 NFKBIB CTTN ASAH1 MCRIP1 CCT6A TOMM34 PSMD4 TTC27 CHMP1A SPTBN1 SF3B1 HNRNPH3 CD63 HUS1 UBA1 DDI2 USP19 HNRNPA2B1 AKAP8 TCTN3 SARNP MYOF APOB NOSIP TBC1D4 SSBP1 CSTF2T EFR3A STAMBP HNRNPF FAM234A SPTBN2 TGFB2 PPP1R12A ACTB PTK2 PUS1 GPALPP1 UBA2 CORO1B BIN1 RPL24 PITRM1 GCC2 DNAJC7 IRF3 RAB11FIP5 PTPN1 COPS2 ACAA2 MRPS22 EML1 PDS5B PLP2 PPP1R8 HNRNPAB PPA1 ACAD9 CACYBP TUBB2B MAD1L1 DLD PACSIN2 TRAP1 SPAG1 OCLN POU2F1 ZDHHC13 SUPT5H SLC2A1 POLE MYO1B BRD4 ECH1 RAB11FIP1 C2orf15 TBCE KCTD12 SEC31A EML4 SF3A3 FH STRBP ST13 UBR7 NAP1L1 STAM AGK ARHGEF11 TSLIG2 PHGDH ZYX EIF1AD SPTAN1 YAP1 PIP5K1A SERBP1 EEF2 GFM1 CORO1C C9orf78 NT5E ALDH7A1 DLST BAG4 YLPM1 CNOT1 CTR9 UBP1 NELFE SF3A1 RAD1 ARHGAP17 EIF1 DBR1 CTNND1 SNRPD2 NUDT5 PFDN2 SDC1 NCOA5 WARS1 ATG13 PICALM TEAD1 CDC37 PPP1R7 TAGLN CCNA2 CDCA3 CDK12 VPS13C ATPAF2 MCOLN3 LZIC YAE1 MCM2 COL12A1 SUPV3L1 RALB RRM2B PTCD1 PPP1R9B PAICS SNRNP200 IARS2 BOLA2 SGTA CCDC50 TAF4 CD2AP CAV1 COPS5 YTHDF1 KHSRP CRKL WASHC1 HSPA9 CUEDC2 MYH10 PPIF HNRNPDL TYW1 PTCD3 RPS21 PPA2 SNRNP70 GPR180 NDC80 TCP1 UBFD1 SET FUBP3 MEPCE PTPN11 PAPOLA PIH1D1 DIP2B BRD2 TAGLN2 CC2D1B DNAJB1 SCRIB PDPR ZDHHC5 SCD ZNF830 SNTB2 SORL1 UCHL5 PSPC1 CCAR1 CAST SNRPC ZFR TPD52 USP14 CDV3 ACTA2 WDR26 SLC4A1AP SMU1 STIP1 LIMD2 LARP7 LAT2 TARS2 MRPS30 MCAM ACTN4 EEA1 PCCA DDR1 HNRNPA0 CHMP2B TXNDC9 DNAJC8 CAP1 GLT8D1 SPTLC2 NPM1 STT3B RNMT PTBP1 RNF113A PPP4R3A DNAJC3 FOXO3 CCDC174 EGFR RND3 FIP1L1 MRE11 RBM7 CALM1 CWC15 CSDE1 RPAP3 LOXL2 HK2 STMN1 RANBP3 PPP3CA MYEF2 COL18A1 HSPBP1 SLC12A4 CCT8 TFB1M CDC40 RPSA PTK7 ALDH1B1 PALLD NECAP1 ORAI1 MDH2 RAB20 SFXN3 RANBP9 HNRNPK UPF1 CPT2 PAWR PLS1 TBC1D23 NSFL1C LSM4 EHD2 UBQLN2 HNRNPH2 GSPT1 RAB11B SAP30BP MYO1C MEA1 RRAS GTPBP10 ATP5F1A ACO2 RALA RELA NRF1 FECH EWSR1 PRPF8 ACADM SLC30A9 SNX9 IDE CALD1 CAPNS1 EMP3 VPS39 GCA PUM2 DDX39B CAPRIN1 DAZAP1 AASS HNRNPH1 ERC1 XRCC6 DBN1 CLPB GMPPA TTK CDYL TARDBP ATP6V1C1 WBP4 COPRS ITGA6 DNPH1 TCEA1 CLASP2 CCT7 CTNNB1 PEX14 POTEE ABHD14B EXOSC2 SPG7 COXFA4 FARP1 VARS1 PTPRJ TRIO HIBADH MMUT RTF1 PLXNA1 GINS4 FDXR BTF3L4 UBQLN4 C9orf40 EIF3D SRI MRPL12 UBQLN1 AKT1S1 SERPINE1 SHMT2 MVB12A SLC16A1 PPM1G TRNAU1AP AGPS PPP6R3 REL NFYC QRICH1 RBMS2 YWHAB PLS3 DAGLB NXF1 SUGT1 RBFOX2 STAU2 COPB2 CHMP1B ABCE1 ANO6 POLD1 SNRPA LEO1 STRAP CDC23 ANAPC16 XRCC4 SPG21 CNN3 WBP2 TSR2 SNX5 PRMT1 GNPDA1 C1orf52 GTF2A1 UPP1 TCERG1 HNRNPC RPRD1B UBXN1 RPLP1 GPHN EXOSC6 CHMP2A PPM1A GPKOW AKAP12 RHOT1 RABGAP1 KTN1 NUP58 PSMC6 RBM10 MCM4 ACTN1 WDR70 SNX12 DDX41 FUBP1 SPDL1 XRCC5 PFDN4 DDX28 DLAT ACBD6 SIPA1L3 SUPT6H RPL10A WASHC3 MICU1 C12orf43 ACBD3 PSMD8 COX20 TPD52L2 PDCD5 DDX1 SF3A2 RBM17 CWC27 CYP24A1 SH3KBP1 PHAX ACADS NFKB1 FAM50A PSME3IP1 PPP3R1 RRM2 PAIP1 TOM1L1 PSMC3 SDHA MRGBP CD83 RPS17 MIA3 AVL9 HLA-A ERBIN DBT YTHDF2 EIF3J TXLNG UFD1 CNDP2 SNRPB RPL6 MRPS18B LAMTOR5 CBFB ZPR1 MAP4 UBL7 RPS28 CELF1 ANXA11 RANBP2 CCNK CDK4 SAMHD1 CCDC6 UTRN HMGA1 CD2BP2 CSNK2B BAP1 KHDRBS1 PARP1 LYSMD2 WDR33 ABCC4 PHKB TANGO6 EIF3F TACC3 MRPL41 AAMP HSPE1 PABPC1
Column: pnas.2319091121.sd02.xlsx-Sig_Genes_HTT_basal_vs_WT_basal-Gene_Symbol

Genes (467): MRPS22 RPS28 LRRFIP1 RAB11FIP1 RAB11B ENAH ABCC4 KEAP1 TXNDC5 CLTB PANX1 CXorf38 COX20 GPR180 CCDC6 CHMP2A C2orf15 CPT2 IDH3A RHOT1 UBE2K PRRC2A CDC23 EML1 ITGA2 C1orf198 SLC9A7 CD2AP SF3A2 MRPL12 C9orf40 CLTC MGME1 NXT1 CNNM4 WBP4 POGLUT1 NIT2 STT3B MTFR1L RRAS SDHB PLS3 SRRT POFUT1 XRCC4 ABCC1 CPSF7 ACBD3 AFG3L2 MTPAP TWF2 RPRD1B RALB ATP1A1 GNPDA1 PTK7 PPP4R3A RELA PDS5B AKAP12 ACTN4 AHCYL1 HSPA5 SRPK1 PTPN11 GOLGA5 SPART COL12A1 AASS ZPR1 EWSR1 ETFDH C11orf68 STAMBP RPL27 MEAF6 SNTB2 TFIP11 POLR2B RBM10 CTNNB1 TPD52L2 TXLNA MVB12A ADAM10 TCEA1 ABCD3 CAV1 RPN1 SNX9 RND3 ORAI1 MSI1 LRATD2 MOB1B CCNA2 LRP1 ARHGAP18 ACTA2 SLC4A1AP LBR GUSB CSNK2B SNRPB GRSF1 OCLN SYNJ2BP APEX1 KTN1 MYO1B GOLGB1 PDHX UBA1 PSMC3 CNN3 ATP1B1 CACNA2D1 THRAP3 CSDE1 PRMT1 QSOX2 RRM2B HSD17B4 PEX14 UFD1 CASP4 ZFR SF3B6 SGPL1 EMP3 EGFR DAGLB PDIA4 PLP2 RPS21 IPO9 DDX39B SNX3 NEO1 RPL10A ALDH3A2 RAB20 CYP24A1 PPP1R12A PHAX MRPS28 LOXL2 SRRM1 ERAP2 MRPL1 AHCTF1 TFAM DNAJB6 MYO1C SNRPC PPP1R9B PUS1 MYDGF PRPF8 HNRNPA0 TGFB2 RPL24 TRIO UBQLN2 SPTBN1 FBXO30 GPHN ASPH CDYL CHMP2B ACTB CLIP1 SACM1L NDUFS6 PTCD3 UBL7 HLA-A REL QSOX1 EFR3A KHSRP CTNNA1 CD2BP2 AFDN CALM1 SIN3A ZDHHC13 TMX4 SNRPA UBQLN4 DDX21 STX18 HACL1 ANO6 CRIM1 NEK7 NOP14 LEO1 HLA-C FKBP8 MAP4 CD83 POTEE TRAP1 GCA MYH10 CTNNBL1 TPD52 ATP2B1 PSMA6 UTRN NUP133 ZDHHC5 TSLIG2 SPG7 CLASP1 VPS52 PTPRS GLT8D1 GMPPA SMARCD2 SRPRA NFYC EXOSC2 AKT1S1 ECSIT TANGO6 TAF4 CNDP2 DDR1 ARHGEF11 RINT1 RPL6 DDX18 FAM234A RB1CC1 MIA3 RBM7 NUP188 PSMC6 NMT2 PTPN1 EEF2 LAMTOR5 CIAO2B TM9SF3 HNRNPF EPHB2 RPL15 ERC1 ERO1A P4HB CSTF2T SEL1L TBC1D23 ASH2L EPB41L2 ERLIN1 POLE TYW1 TOLLIP RABL3 CERS5 EIF3E PARP1 TXLNG TOP2B MRPL24 COPRS POLD1 RANBP9 SLMAP RRBP1 NUCKS1 PPL SKIC8 PSMD4 PIP5K1A ERBIN EIF1 EIF3F IRF3 PAWR DLST CELF1 USP8 DYNLRB1 UBE2C PDIA3 NPEPPS FAT1 CCNK RBM12 CLASP2 HNRNPH2 ARHGAP17 FARP1 BOLA2 YAP1 SYPL1 GNA11 BRD2 NDC80 TACC3 MFGE8 NOA1 AP2A1 EXOSC6 HARS1 ITGA6 SPG21 TBL2 RAD1 TMX1 UBP1 MCM2 TARS2 TOMM34 GANAB UPP1 SEC61A1 NFKB1 POU2F1 RTCB FECH LUC7L3 TAGLN2 DBN1 NDUFS4 ALCAM HMGB1 SCRIB PLOD2 BAP1 CERT1 PUM2 MCAM PLXNA1 SEH1L WARS1 SGTA NHERF1 WDR33 ADAR ATG16L1 RAB11FIP5 GNB2 HSPA14 ITGAV WDR26 SEC31A SLC29A1 CCAR1 DNPH1 ECE1 SNX1 NOL10 HNRNPK TJP1 IDE SMG1 RBFOX2 RNASEH2B UCHL5 CKAP4 CTR9 ACSL1 DFFA HSD17B11 NDUFAF1 BAG6 PFKFB2 SLC2A1 STIP1 SELENON AP2A2 SORL1 SLC30A9 HYOU1 GEMIN4 PTPRG MXRA7 AGPS SERPINE1 COPS5 ACAD9 NXF1 PLS1 MFN1 BICD2 ARMC6 SDAD1 NUP58 NECTIN2 FASTKD2 PPIF DDX28 NIBAN2 SMNDC1 PCM1 ATP6V1H UPF1 SNRPD2 FMNL1 AGK RABGAP1 DBR1 LSM4 PAICS SRRM2 CTNND1 ZCCHC8 NRAS MRPL41 DAZAP1 SLC16A1 NRF1 PON2 CDK12 SRI PPP1CB TRNAU1AP CHMP1B TTC27 PRPF40A HAUS7 LAMC1 MRPS18B NOTCH2 SPTAN1 PSPC1 ICAM1 SF3B1 HUS1 RBM6 SUPT5H SNRNP200 SCD MRPS30 HSDL1 TCERG1 H2AZ2 RANBP2 HSPA9 ANAPC16 CHRAC1 CNOT3 FUBP3 SLC12A4 RPLP0 MZT2A BCL2L1 MCOLN3 RPL12 TCTN3 INCENP EHD2 YES1 GLUD1 CC2D1B SIPA1L3 HMGA1 LPCAT1 RRM2 SH3KBP1 GCDH
Column: pnas.2319091121.sd02.xlsx-Sig_Genes_HTT_basal_vs_WT_basal-Gene_Symbol_1

Genes (78): RAB11FIP5 OAT TFB1M AGPS CLTC GPRC5A ACAA2 ECH1 SFXN1 POLD1 CALM1 SERPINE1 GLUD1 CYP24A1 CNOT1 TFAM CAV1 PPA2 TGFB2 VPS52 DAGLB POLE TTK MYO1B RAB11B CD109 DDR1 PPP1R9B AASS PIP5K1A ARHGEF11 ABCC4 EGFR AGK SSBP1 SORL1 ME3 RANBP2 SPTLC2 FECH PLP2 PCCA DBT APOB ZDHHC13 ANO6 STT3B IDE LOXL2 PEX14 ACO2 PTK7 PTPRJ CRAT GFM1 ACTB PTPN1 ITGA6 CTNNB1 COXFA4 SHMT2 PUS1 DLD NT5E GLDC SLC12A4 LAT2 HMGA1 SLC2A1 PTCD3 TRAP1 SPTBN1 TARS2 MICU1 PLXNA1 ORAI1 ACTN4 SLC16A1
Column: pnas.2319091121.sd02.xlsx-molfun_down_lm-Genes

Genes (200): PRPF19 ACTN4 EIF3I ANXA1 HSPA8 PCNA FLNC RAI14 NONO YWHAZ PYCR2 EEF2 PFN1 RPS3 ATP1A1 STIP1 IDH2 TPI1 RPL5 CLIC1 TOMM70 TRIM28 CRYAB MYH9 PSMD2 LMNA RNF114 HNRNPA2B1 OASL SERPINH1 SARS1 ZDHHC17 COPB1 VIM DDX39A ALPP PDLIM5 TUBA1B RPL6 RAB6A PSMC4 CLIC4 ANXA2 RPL22 ELOC EIF3E HNRNPD ACTR1A UBA52 PSMA6 RNH1 TUBA1A RPL13A LASP1 YWHAB HSP90AA1 RAB21 QARS1 CAVIN1 TARS1 NOP58 AIMP2 PSMC3 HNRNPH1 RPS4X NAP1L1 TPM4 EIF4A2 TUBB4B ANXA3 SLC25A3 COPG1 MYH10 EIF3G NISCH MRI1 HNRNPC ARPC1B RPL24 RPS9 HSPBP1 ARF5 RPS27L DDB1 TOMM34 COPB2 PRTN3 SLC25A4 RACK1 CSRP1 CTF1 RPL21 YWHAQ RPL27 PSMA4 FARP1 ARF4 RPS6 KPNB1 PKM H4C2 MYL6 VARS1 EEF1G RBBP7 EIF2S3 PSMD11 COPS4 CBR1 ACTN1 ACTR3 CFL1 CCT4 TUBA4A PSMB7 ANP32E PSMC5 DNAJA2 PSMC2 RPLP0 TUBA1C GAPDH CALU EIF5A NR4A2 HSP90AB1 VCL PSMC1 NPM1 ABCD2 RPL17 AGXT RPL39 DLC1 RPL9 RPS5 CDK1 CX3CR1 AHCY LIMA1 YWHAE RPS16 EIF3B VCP ATP2A2 RPL3 RPL13 RPL18A TP53 RPL11 EEF1D TUBB EIF2S1 PPP1CA ALDH9A1 SLC25A5 RPL28 RPL34 PGK1 PFDN2 EIF3H H1-4 EIF3C EIF4A3 ADRM1 CAND2 RUVBL1 FAS RPL18 CALM3 PRPF6 GAR1 RPL7 MTHFR SNU13 HNRNPK RPS8 RPL35 CCT3 HTT HNRNPL HSPA5 RPS15A TXNL1 HNRNPF RPS2 HSPB1 FSCN1 GNB2 AARS1 LDHA RPS29 CLTC RPL10 KIF5B SNRNP200 RTCB EIF6 ATXN10 ALDOA
Column: pnas.2319091121.sd04.xlsx-205_COPURIFIERS-human_names_205_sig_above_vector_in_at_least_2_3_purifications

Genes (199): TUBA1B CCT4 KPNB1 RACK1 PFN1 UBA52 CTF1 RUVBL1 LASP1 AGXT EIF2S1 PKM PSMD11 RPL28 EIF2S3 ACTN1 RPL21 CX3CR1 QARS1 ACTR1A ELOC RPL3 TRIM28 TUBA1A NISCH FLNC NOP58 VCP AHCY ARPC1B FSCN1 RPL24 YWHAQ TPI1 COPS4 HSPA5 HSPA8 SLC25A3 ARF5 RNF114 MYH10 RPL35 CFL1 RPL10 CALM3 EIF6 EIF4A3 EIF3C PDLIM5 PSMB7 LIMA1 DLC1 HTT KIF5B YWHAB RPL13A RPS5 GAPDH EEF1D SNRNP200 DDB1 SLC25A4 RAI14 ARF4 TARS1 RPS16 CSRP1 CRYAB HSPB1 PYCR2 MYH9 RPS4X GAR1 PSMC3 CLIC1 EIF3H YWHAE PPP1CA RPL22 RPL39 RAB21 HSP90AA1 PSMA4 PRTN3 ACTR3 TUBA1C FARP1 EEF2 CLTC RPS27L HSP90AB1 RPL34 H1-4 RPL7 CAND2 COPG1 RPL18 PSMC1 NR4A2 ANXA1 ZDHHC17 LMNA PRPF6 TPM4 EIF3I ALPP ANXA3 PRPF19 SLC25A5 RPS3 SARS1 YWHAZ CLIC4 EIF5A VIM PSMC4 RPL27 HNRNPA2B1 EIF4A2 TUBA4A STIP1 ACTN4 RPL17 RBBP7 ATXN10 ALDH9A1 TUBB EIF3E COPB2 PCNA HNRNPK RNH1 PGK1 TP53 H4C2 NAP1L1 VARS1 TOMM34 EIF3B HNRNPD TOMM70 CCT3 PSMC5 TUBB4B EEF1G ABCD2 RTCB RPS9 PSMC2 ADRM1 HNRNPH1 HSPBP1 RPL18A RPS15A PSMA6 CDK1 EIF3G FAS AIMP2 HNRNPL DNAJA2 NONO RPL5 CAVIN1 PFDN2 RPL9 RPS2 TXNL1 PSMD2 RPS29 COPB1 RAB6A HNRNPC RPL6 SERPINH1 MRI1 GNB2 ATP2A2 RPLP0 VCL ALDOA CALU RPL13 IDH2 RPL11 RPS8 NPM1 ATP1A1 DDX39A LDHA SNU13 MTHFR ANXA2 CBR1 OASL MYL6 ANP32E HNRNPF RPS6
Column: pnas.2319091121.sd04.xlsx-VENN_OVERLAP-AARS1

Genes (125): EIF3B ATP2A2 TUBB RPL17 RNH1 YWHAB KPNB1 PSMD11 NONO PPP1CA YWHAZ EIF3C HSPA5 RPS6 YWHAQ RPL13 HNRNPH1 RPL24 EIF5A PGK1 GAPDH EIF3E DNAJA2 HNRNPD CRYAB RPS8 CLTC RPL18 RPL7 RPS9 RTCB TUBA1C TUBA1A RPS2 EIF2S1 ALDOA RPL11 PDLIM5 FLNC EIF4A3 LDHA NOP58 ARPC1B RPS3 RPL6 MYH10 VIM ACTN4 RAB21 RPS4X CALU SERPINH1 RPL10 CLIC4 MYL6 EIF4A2 DDB1 ARF5 SLC25A4 EIF3I TOMM34 EIF2S3 ANXA2 DDX39A HNRNPA2B1 NAP1L1 HSP90AA1 PSMC3 PRPF6 RPL9 RPL34 PSMD2 FSCN1 RPL13A COPG1 AIMP2 HSP90AB1 STIP1 EEF2 VCP RPL3 EEF1D RPL18A RPL5 PSMC1 PCNA HNRNPF RPS5 EEF1G ANXA1 PFN1 ACTR1A SLC25A3 LASP1 ACTR3 TUBA4A GAR1 ARF4 RACK1 COPB2 TOMM70 VCL AHCY KIF5B FARP1 HSPB1 CDK1 RPS16 PYCR2 RPL22 PKM GNB2 EIF3H CFL1 HSPA8 SLC25A5 RPLP0 ATXN10 HTT ANP32E HNRNPL EIF3G LMNA SNU13 MYH9
Column: pnas.2319091121.sd04.xlsx-VENN_OVERLAP-ACTN1

Genes (27): PYCR2 SLC25A5 TOMM70 HSPB1 MYH9 PGK1 TOMM34 CLIC4 AGXT GAPDH CFL1 CDK1 EIF5A VIM CLIC1 ALDH9A1 HSPA5 ARF5 VCP RPL11 MYH10 RPS3 SLC25A3 SLC25A4 RPL10 IDH2 HNRNPK
Column: pnas.2319091121.sd04.xlsx-VENN_OVERLAP-ABCD2

Genes (125): RPL21 VIM TPM4 HSPA5 COPB2 HNRNPC RPL27 ANXA2 MYH10 NAP1L1 TUBA1A RPL3 CFL1 SLC25A4 LDHA RPL11 CBR1 PSMC2 GAR1 RPL7 EIF3G SLC25A5 COPB1 GAPDH DDX39A IDH2 RPL18A RPL24 HSP90AB1 EIF3B NONO PSMD11 RPS6 EEF1G YWHAB RPL10 RUVBL1 EIF6 TUBB4B RPLP0 TUBB HNRNPK TUBA4A HSP90AA1 CRYAB EEF1D ARF4 ANXA1 EIF3C LMNA ANP32E CCT4 EIF4A3 RPL28 MYL6 RPL13A RPL5 PRPF6 AIMP2 CLIC4 SLC25A3 HNRNPF RBBP7 PSMC1 PKM NOP58 PGK1 PRPF19 RNH1 YWHAE CALU EEF2 HNRNPL RPL35 DNAJA2 HNRNPD PSMD2 RPL34 MYH9 COPS4 RPL22 DDB1 RPS3 HSPB1 HSPA8 EIF4A2 CLTC CCT3 HNRNPH1 ACTR1A LASP1 RPS2 FSCN1 RPS4X TPI1 EIF3E PCNA SNRNP200 CSRP1 TRIM28 EIF3I RPS9 GNB2 KPNB1 PSMC4 RPL9 COPG1 RPS29 MRI1 RPS16 VCP RPL13 PSMC5 ATP2A2 RPS8 ATP1A1 ALDOA RPL18 FLNC PSMC3 HNRNPA2B1 PFN1 EIF5A RPL6 YWHAQ
Column: pnas.2319091121.sd04.xlsx-VENN_OVERLAP-ACTN4

Genes (102): RPL11 CSRP1 ATP1A1 PSMC3 RPL6 HSP90AB1 PSMA6 PPP1CA RUVBL1 RPL24 PKM LDHA DDB1 HSPA8 HSPB1 CLIC1 STIP1 EIF4A3 DLC1 HNRNPL CCT4 EEF1G ATP2A2 EEF2 GNB2 COPB2 KIF5B RPL5 HTT TXNL1 EIF6 ADRM1 AHCY HNRNPF NONO EIF2S1 RPL17 RPS9 CLIC4 TUBA1A NISCH KPNB1 RTCB EEF1D RPS5 PSMC4 VCP CCT3 HNRNPD EIF3E PSMC1 CFL1 PRPF6 SNRNP200 EIF3I EIF2S3 HNRNPK RPS8 PCNA ALDOA EIF3H NOP58 RPL34 RPL7 RPS3 COPG1 NAP1L1 GAPDH PSMC2 LMNA HNRNPA2B1 GAR1 YWHAE MYL6 PSMC5 PSMD11 PSMD2 LASP1 RPS15A TRIM28 RAB21 RPL13 AIMP2 HSPA5 SERPINH1 HSP90AA1 RPL35 PSMB7 CLTC OASL RPS4X HNRNPH1 RNF114 PRPF19 ATXN10 DNAJA2 ACTN4 MYH9 PDLIM5 HSPBP1 PSMA4 RPL28
Column: pnas.2319091121.sd04.xlsx-VENN_OVERLAP-ACTN1_1

Genes (151): ACTR1A TPM4 VARS1 PSMD11 ANP32E RPS9 KIF5B RPS8 VIM GAPDH HSP90AB1 RPS6 RPL5 KPNB1 RPS16 EIF2S3 TXNL1 RPL3 ATP2A2 HSPA5 RPL13A TUBA1A SERPINH1 EEF2 ATXN10 ANXA2 RPL18 NONO PYCR2 SARS1 CLIC1 CRYAB RPL18A PRPF19 RNH1 RPL24 GNB2 RPL11 COPB1 HSP90AA1 NAP1L1 HSPB1 COPG1 SLC25A4 PFN1 CCT3 EIF5A NISCH RACK1 EIF3B RTCB RPL27 CLIC4 ARF4 EIF4A2 HSPA8 EIF3C MYH10 RPLP0 RPS5 ZDHHC17 EIF3E STIP1 TUBB YWHAQ PSMA6 ARF5 PKM RPL21 FARP1 PSMD2 EIF6 RPS3 SLC25A3 AHCY RPL13 COPS4 HNRNPD RPL28 MYL6 ATP1A1 EIF4A3 PSMC1 HNRNPA2B1 LDHA TOMM70 CFL1 PDLIM5 RPL22 HTT YWHAB RPL7 EIF3I TUBB4B PSMB7 ALDH9A1 TOMM34 CLTC ELOC PSMC3 RPS4X RPL35 CCT4 RPL17 PSMC4 SLC25A5 CBR1 RAB21 RPS2 CALU PGK1 HNRNPF ACTN1 ACTN4 EIF3H NPM1 ANXA3 EIF2S1 ARPC1B ACTR3 SNRNP200 HNRNPL RUVBL1 EEF1G RPL34 RAB6A LASP1 COPB2 RPL9 ALDOA VCP TUBA4A PSMC2 RPS15A RPL6 HNRNPK MYH9 ABCD2 EEF1D PSMA4 CSRP1 RPL10 PPP1CA DDB1 IDH2 YWHAZ FSCN1 VCL PSMC5 DNAJA2 YWHAE
Column: pnas.2319091121.sd04.xlsx-VENN_OVERLAP-AARS1_1

Paper: PMC11317567 (part 1 of 3)
